Source: Rummagene, which extracts columns of genes from supplementary tables. Genes are given as human symbols even where the study used another organism, and not in the table's order.

Genes (14): NUP188, MCCC1, LAMA3, TYROBP, CTSA, ITPR2, PMFBP1, RLBP1, NHLRC1, MTO1, PALB2, MYO7A, ASPM, CACNA1S
Column: Data_Sheet_1.docx-0-Gene
Caption: seven newly described variants (5 in EXT1 and 2 in EXT2) are shown in **Supplementary Figure S1**  Click here for additional data file

Paper: PMC7783290
